Source: Rummagene, which extracts columns of genes from supplementary tables. Genes are given as human symbols even where the study used another organism, and not in the table's order.

Genes (6): ACTB, HDAC6, CDK6, ID2, HDAC3, HDAC1
Column: mmc1.pdf-3-Unnamed_0

Paper: PMC12147642
